Source: Rummagene, which extracts columns of genes from supplementary tables. Genes are given as human symbols even where the study used another organism, and not in the table's order.

Genes (119): TGFBR1 RPS6KA4 FMO5 CALM2 NDUFC2 MOGAT1 CDKN1A ACADSB PRKAG2 FZR1 PGAM1 BAD TCOF1 IGF1 GNA11 EPB41L3 PLCG1 PSMA1 POLR3C MRPL17 ATP6V1F SMOX MET DVL1 PFKP CDKN2A NOD1 CXCL5 CD47 MALT1 TUBB2B EHMT1 ATP1B1 GABRA5 PRDX5 PYGB DTX3L TICAM1 POLR3D EIF2AK2 STX5 KCNMA1 CACNA2D1 CD14 PIK3R3 RNMT NFATC1 RPA2 PPP2R1A ATM ILK PLK2 CAMKK1 GLS FLT1 ZMPSTE24 PKD2L1 CLTB SFRP2 GALM GYS1 CASP3 MOCS1 UBE2G2 PPP1CC FZD3 STEAP1 MPI ALOX15B ENO1 HGS MGAT4B PI4KB AKR1A1 CYP7B1 RFXANK MITF FPGT GNB5 GNG11 SRP9 AXIN1 HK1 AP2A2 INPPL1 COL11A1 ACSL3 ABCA9 GAB2 POLD1 RORB DCTN2 CREB1 CD40 DGKQ EZR HSPA6 POP7 RFXAP ACOT4 ITGA3 PFKL DDIT3 ECHDC1 LY96 SOS1 NTN4 GNB2 SMS CD38 STX1A LPGAT1 DDX5 TOLLIP GADD45A POLR1H RHOG KRAS IL6
Column: mmc1.xlsx-KEGG_IGH_NGH-Unnamed_7
Caption: Multimedia component 1

Genes (111): ETNK2 EXOC3 NGF ABCD1 CACNA2D1 DCTN2 ARRB1 PIP4K2C AP4E1 RBM25 SOCS7 CDKN2A MPI BAD ACADSB DVL1 HSPB1 EZR NDUFC2 RRAS LHPP POLR1F PPP2R1A PPP2R5D ORAI3 HIF1A HSPA6 UBE2G2 ATP6V1F HBEGF BCL2L1 NFATC1 DNM2 AKR1B1 RHOBTB1 POLR3D PPP1CC GLS AXIN1 STX1A NOD1 GLYCTK PIK3R3 GNB2 ATG101 EIF2B2 MECOM FLT1 CDKN1A ALG2 AVPR1A GSN UNG WNT2B ACSL3 HMOX2 HSD17B12 SCN3A ITGA3 CCNG2 EIF2AK2 SOS1 KCNJ2 FZD3 KRAS RFXANK PFKP GNA11 GYS1 POLR3C MAPK3 IGF1 ATP1B1 CALM2 NPAS2 CLTB ASGR1 ERCC8 PFKL XRCC1 NBN KCNMA1 CKMT1A PIK3C3 EHHADH ETS2 LIFR PLOD2 CREB1 PRKAG2 PLEKHM2 AARS1 GNB5 GALM TSPO EIF6 DGKQ EEA1 ATP5F1D EXOSC4 CD38 COL12A1 DYNC1I1 PLCG1 PABPC4 MET GABRE GAPDH ENO1 ELMO1 ACVR2A
Column: mmc1.xlsx-KEGG_IGH_NGH-Unnamed_8
Caption: Multimedia component 1

Genes (96): AASS PGLS BAD PIK3C3 DVL1 GYS1 FLNC PLCG1 SOCS4 NGF WNT2B GNB5 TWIST1 GNA11 KRAS ATP6V1F RB1CC1 ENO1 MECOM CD38 AKR1B1 CAMKK1 POLR3D RRAS GAB2 CASP3 FTL AKR1A1 TICAM1 IGF1 HNRNPA3 PPP2R3A PIK3R3 FADD FRS2 LY96 TGFBR1 YOD1 NXT1 PFKP STX1A IL6 ILK KCNMB4 VPS37D CREB1 HIF1A RAD23A PDE4D STT3B DDB2 CD14 CD1D NOD1 MED4 HK1 PRKAG2 SOS1 PABPC4 SRGAP2 RANBP3 EEF1A2 GADD45A TNFRSF10D LIFR PSPH HSPB1 GIT1 NFATC1 PPP2R5D CALM2 PSMD12 BAIAP2 GAR1 PPP2R5B HMGB1 RFNG ZBTB16 ACADSB KCNJ2 ARRB1 GNB2 MAPK3 ATP1B1 EPHX2 SMS CRK AP1S1 GNG11 CDKN2A AVPR1A NDUFC2 CREB3 CLTB DGKQ HBEGF
Column: mmc1.xlsx-KEGG_IGH_NGH-Unnamed_9
Caption: Multimedia component 1

Genes (83): PIP4K2C CD14 MAD2L1 CKB DLAT MAPK3 GNB5 NGF ENO1 PIK3C2A DDB2 ILK PPP2R5B WNT2B POLD1 NUP188 IL17D PPP2R5D ATP1B1 CDC34 GLS CDKN2A MET RAD23A IGF1 ACSL5 GNG11 CALM2 HSPA6 NFATC1 SERPINB9 SRSF1 DNM2 ETNK1 PPP1CC PIK3R3 KRAS ULBP2 CREB1 PRKAG2 PSPH MITF CRYAB GABRE PDE4D ALOX15B IDE HBEGF DYNC1I1 BCL2L1 MALT1 ATM PKN1 DICER1 BBC3 CRK TICAM1 PPP4C ATP5F1D UPF3B LY96 KLHL9 SOCS5 UNG STK11 AKR1B1 MAP3K8 PFKP RIOK1 SHROOM1 AVPR1A SOS1 ARRB1 TGFBR1 GAB2 CASP3 PLCG1 AXIN1 PHKA1 CLN5 PPP2R1A LRRC4C TFE3
Column: mmc1.xlsx-KEGG_IGH_NGH-Unnamed_10
Caption: Multimedia component 1

Genes (65): MAPK3 PHKG1 UBE2G2 BCL2L1 ENTPD6 PABPC4 DDB1 PPP2R1A PPP2R3A ATP6V1F CREB3 PGF SOS1 GAB2 EIF2AK2 PPP1CC BMI1 PFAS FRS2 VPS37B CALM2 PPP1R3C MAP3K11 MED16 CD14 PLCD1 EXOSC1 HK1 PRKAG2 HIF1A CD1D PRICKLE2 PKIA PLD3 MALT1 MAPKAPK2 ATM CASP3 MAP3K8 CDKN2A TGFBR1 NXT2 PIK3R3 DIAPH1 GAPDH TICAM1 PXMP4 RHOD AVPR1A KRAS HSPA6 PPP2R5D DDB2 CAMKK1 STX1A CLTB IGF1 CRK SOCS7 FADD GNA11 RRAS PLCG1 GNG11 DVL1
Column: mmc1.xlsx-KEGG_IGH_NGH-Unnamed_11
Caption: Multimedia component 1

Genes (67): ANK3 CD14 HBEGF TNFRSF10D AP2A2 GNB2 UBE2W SOCS4 MAPK3 PPP1CC RRAS GNB5 AXIN1 PGAM1 SOS1 RAPGEF1 PPP1R3F HIF1A YWHAH SRSF2 BMI1 DNM2 DDB1 NDUFC2 UPF3B CRK CXCL5 HK1 PGF HNRNPU EHMT1 NGF LPAR6 PISD CREB3 GNG11 ACVR2A RFXAP POLR1F BBC3 PPP2R3A IGF1 NR1H2 UTP14C FADD DYNC1I1 FAR1 PSPH BCL2L1 PI4KB PLCG1 STK11 MET F3 DDIT3 DNAJC3 RAMP1 PIK3R3 SIPA1L1 DVL1 NFATC1 CREB1 CALM2 CAMKK1 MAD2L1 PFKP GLS
Column: mmc1.xlsx-KEGG_IGH_NGH-Unnamed_12
Caption: Multimedia component 1

Genes (59): AP2A2 PPP2R3A KRAS LSM2 ACSL3 BCL2L1 CALM2 PLCD1 CREB3 TLR3 ENPP4 DNM1L IL6 PIK3C3 MAPK3 MET PRKAG2 NFATC1 PIK3R3 MEIS1 TBL1X PLCG1 HSPB1 GAPDH GLS MAD2L1 TF NXT2 TRNT1 PPP1CC ATXN3 MMP16 CACNB3 IGF1 UBOX5 SCRIB CRK YWHAH FLNC ATP1B1 TGFBR1 RRAS SRSF3 PRPF40B PBX1 PLXNA3 HK1 SOS1 ACTG2 PIK3C2A DNAJC3 DDB2 DGKQ ATM TICAM1 CXCL5 PFKP GNG11 GNA11
Column: mmc1.xlsx-KEGG_IGH_NGH-Unnamed_13
Caption: Multimedia component 1

Genes (50): PDGFRA SMG5 GCSH CD14 HK1 TLR3 DNAL4 PLCG1 THOC5 SUPT3H DDB1 ROBO1 DIAPH1 HSPH1 CD38 POLR3C PFAS CALM2 CCNG2 GYS1 RAPGEF1 TGFBR1 IL6 PLCD1 CXCL5 HIF1A TBC1D1 FADD DNM2 PGF FZR1 GNB5 TNFRSF10D SOCS5 ETS2 YWHAH KCNMA1 CASP3 KRAS IGF1 KCNJ2 MAPK3 CREB1 GTF2IRD1 PRKAG2 REST ABCD1 LSM2 PIP4K2C PHKA1
Column: mmc1.xlsx-KEGG_IGH_NGH-Unnamed_14
Caption: Multimedia component 1

Genes (40): POLR3D GNG11 NXT2 CREB3 MAPK3 CREB1 SOS1 CD14 DVL1 FADD PPP2R1A CDC34 TGFBR1 BBC3 SPRY2 PABPN1 RUFY1 PPP1CC RAPGEF1 POLR1H ETS2 PLCD1 HOXA11 CALM2 ATM KRAS BCL2L1 DDIT3 SRSF5 PFKL DUSP5 TRIB3 ANGPT4 PLCG1 CAMKK1 PPP1R3C DNAL1 KCNMB4 HNRNPM GYS1
Column: mmc1.xlsx-KEGG_IGH_NGH-Unnamed_15
Caption: Multimedia component 1

Genes (33): ATM BAD STK11 TLR3 GTF2IRD1 STUB1 RRAS PFKP CALM2 IL6 UBE2S PDGFRA EHD1 PABPN1 YWHAH FADD CD38 FPGT CASP3 PLCG1 SMARCAD1 PHKG1 FXR2 KRAS BCL2L1 FLNC CREB1 IP6K3 BBC3 RBMXL1 EZR SOS1 MAPK3
Column: mmc1.xlsx-KEGG_IGH_NGH-Unnamed_16
Caption: Multimedia component 1

Genes (27): ERCC8 MEIS1 CRK VIM CALM2 CASP3 PFKL TRA2B SOS1 CREB1 EEF1A2 GPC1 FZD3 H4C6 HYAL3 DUSP2 ITGA3 MAPK3 KRAS STT3B KCNJ2 EEA1 SRSF6 GNB2 GAPDH RAPGEF1 PPP2R1A
Column: mmc1.xlsx-KEGG_IGH_NGH-Unnamed_17
Caption: Multimedia component 1

Genes (25): GADD45A MEF2D PPP2R5B SEC62 MAF CASP3 STUB1 TRA2A PLCG1 KRAS VIM MAPK3 BAD CREB1 EIF3J TAF9B RRAS FADD PAPOLA CYP2R1 CRK SKIL BIN1 RAPGEF6 MAPKAPK2
Column: mmc1.xlsx-KEGG_IGH_NGH-Unnamed_18
Caption: Multimedia component 1

Genes (22): SOS1 PPP2R1A SRSF2 HGS RNF185 KRAS EWSR1 PPP2R5D UBE2M YWHAH DBT CDKN2A SRSF7 TLR3 DUSP1 RNPS1 MAPK3 PLCG1 GIT1 MET CRK POLD1
Column: mmc1.xlsx-KEGG_IGH_NGH-Unnamed_19
Caption: Multimedia component 1

Genes (19): PLCG1 CD38 EZR DDIT3 MET TLR3 CALM2 H4C6 MAPK3 MVB12A GEMIN7 CACNA2D1 IGF1 GNB5 ITGA3 CRYAB SRSF3 PFKP DVL1
Column: mmc1.xlsx-KEGG_IGH_NGH-Unnamed_20
Caption: Multimedia component 1

Genes (14): CRK TSPO CHMP7 ATM ZBTB16 HSPA6 UBQLN4 MAPK3 PGLS SNRPE SOS1 YWHAH FLNC PPP2R3A
Column: mmc1.xlsx-KEGG_IGH_NGH-Unnamed_21
Caption: Multimedia component 1

Genes (14): NFATC1 EZR HNRNPC UBXN6 MET NGF CRK AXIN1 ATM MAPK3 CD14 SOCS4 DLAT CALM2
Column: mmc1.xlsx-KEGG_IGH_NGH-Unnamed_22
Caption: Multimedia component 1

Genes (10): KRAS NGF MAPK3 AASS MITF SOS1 GNG11 SRSF5 VPS36 MET
Column: mmc1.xlsx-KEGG_IGH_NGH-Unnamed_23
Caption: Multimedia component 1

Genes (9): ATF3 BCL2L1 PGF SRSF6 PSPH GIT1 TGFBR1 MET IGF1
Column: mmc1.xlsx-KEGG_IGH_NGH-Unnamed_24
Caption: Multimedia component 1

Genes (9): SPG21 MAD2L1 CREB3 POLG MAPK3 GNG11 HBEGF CACNB3 HNRNPA1
Column: mmc1.xlsx-KEGG_IGH_NGH-Unnamed_25
Caption: Multimedia component 1

Genes (8): DDIT3 MAPK3 GAMT PGF RAB11FIP5 IL6 BCL2L1 SRSF7
Column: mmc1.xlsx-KEGG_IGH_NGH-Unnamed_26
Caption: Multimedia component 1

Genes (6): SH3GL1 ALG8 CREB1 TGFBR1 MAPKAPK2 SRSF10
Column: mmc1.xlsx-KEGG_IGH_NGH-Unnamed_27
Caption: Multimedia component 1

Genes (5): KRAS LPAR6 SPART IL6 ACOT8
Column: mmc1.xlsx-KEGG_IGH_NGH-Unnamed_28
Caption: Multimedia component 1

Genes (165): TWIST1 SYNDIG1 SLC46A3 TXNIP ARID5B ADD3 TBKBP1 DCLK2 GRK2 GTF2IRD1 CAMTA2 RHOBTB1 THBD SLC26A2 CERT1 TCF4 PDLIM4 PPP1R15A BCL2L1 RPS4Y1 CACNB4 RC3H1 EHHADH HSPA6 RBM25 IGSF8 FZR1 RBMS3 C5orf15 DDX3Y CAVIN2 FEM1A ZNF768 ZNF205 CYGB MXRA5 PKN1 PHACTR2 PGF HLTF ZNF593 TSC22D3 OSBPL6 GADD45A PTGFRN ACOT4 STK40 MSC SERPINB9 CDC34 ERN1 GALM SRSF6 GUCY1A2 EEF1A2 ATG101 ZMPSTE24 ASPA LYPD1 PDK2 EGFLAM BCLAF1 PDE3A ZFAND5 BTBD6 PHYKPL NEMF GLCE SIAH2 RFNG PHKG1 SHARPIN KCNMA1 NUP188 BTG2 CNIH3 RAB3IL1 CALD1 PREX2 EZR FRS2 MMP17 DLGAP4 BORCS7 SRSF3 A2M MAP9 SHB CD1D LRRC3 PPM1L KCTD1 GPR153 SPRY2 STON1 KIFC3 TTC12 NSD2 LOC102724560 RESF1 ZFY ARL4C PRKCE GAB2 SRSF2 KLC2 APBA3 NHSL1 STK24 ZNF704 AFAP1 PCDH1 NCKIPSD KCNG1 CD14 PIK3C3 ATF3 SPSB3 SRSF1 OGG1 SHROOM1 CKMT1A SCAMP5 CUL7 INTS15 NLGN1 CHST2 BCKDK MGAT2 NR2F2 ASGR1 TMCO6 USP9Y AKR1B1 NPAS2 ZNF598 ATP1B1 IFT70A TBCEL CD302 ST6GALNAC2 ELMOD2 FBXO42 UPP1 UTP20 LRRN4CL LOC122539214 LARP6 RAP1GAP2 PKIA ALDH1A1 THAP7 PRRT4 TRIB3 TRAF4 BCL7B SLC25A19 SACK1G KCNMB4 CD96 NXT1 MAFF VPS37D MEOX2 FMO5
Column: mmc1.xlsx-DEG_IS_IGH_NGH-Gene_ID
Caption: Multimedia component 1

Genes (163): SCAMP5 PDK2 BCL7B TXNIP STON1 PCDH1 BORCS7 DCLK2 BTBD6 STK24 CDC34 KCNG1 ST6GALNAC2 THBD ZNF593 RAB3IL1 PREX2 NCKIPSD FMO5 STK40 RAP1GAP2 RBMS3 BCLAF1 PGF TCF4 BCL2L1 CUL7 SRSF6 ZNF768 CKMT1A RBM25 ASGR1 ATF3 RPS4Y1 TMCO6 EGFLAM FBXO42 HLTF TWIST1 GALM KCTD1 PTGFRN KCNMB4 PPP1R15A GAB2 LARP6 CD302 INTS15 SIAH2 CD96 HSPA6 EEF1A2 KLC2 FZR1 PHYKPL AFAP1 ALDH1A1 RFNG DDX3Y GLCE RESF1 CYGB GRK2 CACNB4 TBKBP1 SPRY2 KCNMA1 RHOBTB1 MEOX2 A2M PHKG1 UTP20 GPR153 SRSF2 IGSF8 CNIH3 PRRT4 CAVIN2 PKIA ZNF598 MAP9 TRAF4 ADD3 TRIB3 NHSL1 MXRA5 FRS2 ARL4C PIK3C3 DLGAP4 ZFAND5 RC3H1 SHB ZNF205 TTC12 CD1D EZR SHARPIN LRRC3 BCKDK FEM1A CHST2 SPSB3 CD14 CERT1 KIFC3 NEMF BTG2 GTF2IRD1 SLC25A19 TBCEL ZFY THAP7 PRKCE NXT1 SHROOM1 ATP1B1 CALD1 NUP188 AKR1B1 SRSF3 ASPA MAFF C5orf15 TSC22D3 ARID5B NSD2 SYNDIG1 ZMPSTE24 ZNF704 UPP1 SLC46A3 LYPD1 MMP17 USP9Y APBA3 SRSF1 NLGN1 GUCY1A2 MSC NR2F2 IFT70A GADD45A PDE3A PKN1 SERPINB9 VPS37D MGAT2 SLC26A2 NPAS2 PHACTR2 ERN1 OGG1 SACK1G ELMOD2 ATG101 OSBPL6 PDLIM4 LRRN4CL CAMTA2 EHHADH PPM1L ACOT4
Column: mmc1.xlsx-DEG_IS_IGH_NGH-Gene_name
Caption: Multimedia component 1

Genes (59): RBM25 BCLAF1 FZR1 ST6GALNAC2 TMCO6 GUCY1A2 EGFLAM ZNF593 BTG2 HLTF LRRC3 PPM1L PHKG1 SERPINB9 BCKDK KCNMB4 SCAMP5 CALD1 ARID5B ARL4C SLC25A19 DDX3Y CD96 DCLK2 CDC34 SLC26A2 SIAH2 AFAP1 ERN1 SLC46A3 RAP1GAP2 GPR153 KCNG1 PRKCE THBD STK24 KCNMA1 SHROOM1 CACNB4 TBCEL FEM1A PPP1R15A PREX2 MGAT2 TTC12 IGSF8 NXT1 SPRY2 SPSB3 NHSL1 NLGN1 PTGFRN ZNF768 TSC22D3 OSBPL6 GADD45A TWIST1 LYPD1 MEOX2
Column: mmc1.xlsx-ChEA_IS_IGH_NGH-Genes
Caption: Multimedia component 1

Genes (81): GUCY1A2 SIAH2 FEM1A PPP1R15A PKN1 FZR1 SPRY2 MSC TRIB3 ALDH1A1 GLCE PKIA TBKBP1 EGFLAM KIFC3 CNIH3 RAP1GAP2 ASGR1 PHKG1 SHARPIN UPP1 SHB GPR153 PRKCE BCLAF1 NUP188 CD96 ARL4C DDX3Y LRRC3 TBCEL SERPINB9 USP9Y ATF3 ST6GALNAC2 ZFAND5 PPM1L KLC2 CKMT1A TRAF4 TTC12 CHST2 CUL7 RC3H1 OGG1 GALM LYPD1 OSBPL6 TCF4 NHSL1 RBM25 MMP17 SACK1G PIK3C3 ERN1 SLC46A3 TWIST1 SLC26A2 IGSF8 STK24 MAFF FRS2 DCLK2 NXT1 ADD3 BTG2 GAB2 TMCO6 ZNF593 KCNMA1 ARID5B SRSF1 NLGN1 ELMOD2 GADD45A THBD ZNF205 AKR1B1 TSC22D3 TXNIP NR2F2
Column: mmc1.xlsx-ChEA_IS_IGH_NGH-Unnamed_6
Caption: Multimedia component 1

Genes (83): TCF4 THAP7 PKIA KCTD1 HLTF GUCY1A2 TXNIP BCL2L1 RAP1GAP2 LRRC3 MAFF FRS2 TSC22D3 FEM1A CDC34 TBCEL OGG1 NR2F2 SACK1G EZR NPAS2 RC3H1 CD96 MGAT2 LYPD1 PIK3C3 CACNB4 ST6GALNAC2 PCDH1 KCNMA1 UPP1 PDE3A GADD45A FZR1 NUP188 PRKCE BTG2 ATF3 CD14 FBXO42 PPM1L IGSF8 USP9Y PREX2 BCLAF1 SHB AFAP1 SLC26A2 OSBPL6 CALD1 SIAH2 SLC25A19 KLC2 CUL7 ARID5B LRRN4CL TTC12 SCAMP5 NLGN1 RBM25 TWIST1 CERT1 ZNF593 SPRY2 CD1D GAB2 HSPA6 PHACTR2 CKMT1A MEOX2 STON1 ATP1B1 ZFAND5 STK24 TRAF4 EGFLAM GLCE ADD3 EEF1A2 PHKG1 BTBD6 KIFC3 NXT1
Column: mmc1.xlsx-ChEA_IS_IGH_NGH-Unnamed_7
Caption: Multimedia component 1

Genes (86): BCLAF1 ASPA FEM1A PHACTR2 ATF3 CALD1 NXT1 SCAMP5 OGG1 RC3H1 BTG2 TWIST1 GAB2 ELMOD2 CYGB ST6GALNAC2 SERPINB9 RAB3IL1 SPRY2 LYPD1 CUL7 ADD3 KCTD1 MXRA5 STON1 NR2F2 CAMTA2 MSC PDLIM4 EGFLAM THBD SHARPIN ZNF704 GALM PKIA ZFAND5 PDE3A TRAF4 SRSF3 TBCEL GLCE NLGN1 MEOX2 FBXO42 AFAP1 KCNMA1 RBM25 BCL7B GADD45A MMP17 LRRN4CL CD1D USP9Y KLC2 MAFF PIK3C3 ZNF593 EEF1A2 ATP1B1 ASGR1 PCDH1 CERT1 SIAH2 TXNIP RHOBTB1 PTGFRN NUP188 TCF4 PRKCE PPM1L HSPA6 GTF2IRD1 SLC25A19 PGF FRS2 AKR1B1 OSBPL6 PDK2 STK24 TRIB3 ARID5B TSC22D3 HLTF LRRC3 UPP1 NPAS2
Column: mmc1.xlsx-ChEA_IS_IGH_NGH-Unnamed_8
Caption: Multimedia component 1

Genes (85): ATP1B1 PIK3C3 CDC34 FBXO42 ASPA RFNG OSBPL6 UPP1 CKMT1A ALDH1A1 RPS4Y1 KIFC3 NUP188 KCNMA1 SACK1G ELMOD2 FRS2 VPS37D GPR153 TCF4 SPRY2 ZFAND5 PHACTR2 SIAH2 AKR1B1 LYPD1 SRSF2 NHSL1 DCLK2 TWIST1 NXT1 BCL7B THBD FEM1A TBKBP1 LRRC3 PRKCE TSC22D3 NPAS2 RC3H1 TXNIP CD1D AFAP1 MMP17 RHOBTB1 ZNF704 DLGAP4 CD14 GLCE SHROOM1 EHHADH RBMS3 ASGR1 MEOX2 CERT1 GAB2 HLTF PKIA SRSF1 ZNF593 PKN1 RAB3IL1 SERPINB9 KCTD1 NR2F2 STON1 TRIB3 ATF3 ADD3 SHB BCLAF1 MSC PPM1L SRSF3 STK24 OGG1 ARL4C GADD45A TRAF4 APBA3 USP9Y CYGB PREX2 ARID5B PCDH1
Column: mmc1.xlsx-ChEA_IS_IGH_NGH-Unnamed_9
Caption: Multimedia component 1

Genes (86): FRS2 KCTD1 GADD45A A2M MAFF LRRC3 STK24 ADD3 ZFAND5 SRSF3 THBD SRSF2 GALM LYPD1 BCLAF1 ZNF768 SACK1G NUP188 CYGB HLTF STK40 AFAP1 UTP20 DCLK2 TWIST1 TXNIP NXT1 AKR1B1 APBA3 ALDH1A1 GPR153 SHB BTBD6 EGFLAM PREX2 FMO5 ARID5B PDE3A UPP1 DLGAP4 PRKCE RC3H1 HSPA6 BCL2L1 ERN1 SERPINB9 FBXO42 PTGFRN MSC ASGR1 CALD1 CNIH3 ATP1B1 LARP6 ZMPSTE24 TRAF4 PKN1 FZR1 OGG1 MGAT2 GLCE PPM1L CD1D SPRY2 GAB2 RAB3IL1 KCNMA1 SIAH2 RHOBTB1 TRIB3 NR2F2 ACOT4 ELMOD2 SHROOM1 MEOX2 BCKDK NPAS2 SPSB3 BCL7B TCF4 VPS37D STON1 CHST2 RFNG FEM1A KLC2
Column: mmc1.xlsx-ChEA_IS_IGH_NGH-Unnamed_10
Caption: Multimedia component 1

Genes (86): ZNF205 FRS2 ADD3 HSPA6 ATF3 ERN1 NPAS2 BCL2L1 PPM1L EGFLAM BCLAF1 CDC34 ARID5B ATP1B1 CD1D PGF SHB MAFF FMO5 GADD45A VPS37D RHOBTB1 RAP1GAP2 FEM1A RAB3IL1 PCDH1 KCTD1 ASGR1 ZFAND5 LYPD1 STK40 GAB2 AKR1B1 TSC22D3 OGG1 GTF2IRD1 RC3H1 CERT1 PTGFRN SPRY2 SCAMP5 SIAH2 DCLK2 STON1 TBKBP1 RFNG CYGB SPSB3 ARL4C UTP20 KCNMB4 TCF4 CALD1 LRRC3 NCKIPSD AFAP1 EHHADH PKN1 PRKCE SACK1G GPR153 ZMPSTE24 KLC2 THBD FZR1 NR2F2 EEF1A2 CHST2 SHROOM1 LARP6 ASPA UPP1 SERPINB9 SHARPIN TXNIP ALDH1A1 PREX2 KIFC3 SRSF6 ACOT4 IFT70A TWIST1 CNIH3 PHACTR2 TRIB3 FBXO42
Column: mmc1.xlsx-ChEA_IS_IGH_NGH-Unnamed_11
Caption: Multimedia component 1

Genes (93): RAB3IL1 LRRN4CL CALD1 PDE3A ERN1 GADD45A ZNF768 SERPINB9 DLGAP4 PHKG1 CNIH3 ELMOD2 RHOBTB1 KCNMA1 UPP1 THBD RC3H1 PKIA PTGFRN PDK2 RFNG BTBD6 AFAP1 CD1D SHB GPR153 MSC APBA3 FZR1 RBMS3 LARP6 SCAMP5 TWIST1 BCL2L1 ZMPSTE24 STK40 PCDH1 KIFC3 ADD3 ZFY BCL7B BCLAF1 TCF4 SIAH2 KCNMB4 TBKBP1 NR2F2 STON1 GAB2 NPAS2 SHROOM1 HLTF SRSF3 TXNIP SACK1G TRAF4 DCLK2 ASGR1 ARL4C EGFLAM PRKCE GTF2IRD1 CAMTA2 CYGB ACOT4 CERT1 ARID5B AKR1B1 ATP1B1 NHSL1 CDC34 MAFF PGF NCKIPSD TMCO6 FMO5 KLC2 KCTD1 A2M FBXO42 PHACTR2 CD14 MGAT2 PREX2 RAP1GAP2 MEOX2 ZNF704 SPRY2 PIK3C3 FRS2 LYPD1 SHARPIN ATF3
Column: mmc1.xlsx-ChEA_IS_IGH_NGH-Unnamed_12
Caption: Multimedia component 1

Genes (86): CD14 RBMS3 DCLK2 TXNIP TMCO6 NR2F2 ARL4C PDK2 A2M STON1 THBD STK24 RAB3IL1 MMP17 UTP20 BCL2L1 GPR153 GAB2 PRKCE CYGB CACNB4 ATF3 SHROOM1 PGF RC3H1 CD1D CDC34 ZMPSTE24 SCAMP5 EZR KIFC3 HLTF EGFLAM TWIST1 BTBD6 LRRC3 PHACTR2 TRIB3 SHB FMO5 TBKBP1 ARID5B NHSL1 KCNMB4 AFAP1 GUCY1A2 SHARPIN FRS2 LARP6 RFNG TRAF4 BCL7B GADD45A PIK3C3 RHOBTB1 PCDH1 BCLAF1 ERN1 STK40 CERT1 SERPINB9 NPAS2 PKN1 SPRY2 SIAH2 NCKIPSD ATP1B1 KCNMA1 PREX2 ADD3 RPS4Y1 VPS37D MSC KLC2 FZR1 ACOT4 APBA3 UPP1 RAP1GAP2 ASGR1 MEOX2 FBXO42 TCF4 PTGFRN SLC25A19 CALD1
Column: mmc1.xlsx-ChEA_IS_IGH_NGH-Unnamed_13
Caption: Multimedia component 1

Genes (85): ADD3 FEM1A RAB3IL1 GADD45A KCTD1 CAMTA2 FBXO42 FMO5 KCNMA1 ARID5B STK24 VPS37D GUCY1A2 TRAF4 PCDH1 PHKG1 NCKIPSD ZNF205 SLC25A19 SHROOM1 KCNMB4 ERN1 BCL2L1 ELMOD2 GPR153 EEF1A2 ASGR1 TSC22D3 BCKDK TRIB3 PDK2 CD1D RBMS3 EHHADH PTGFRN BCLAF1 ZMPSTE24 EZR MGAT2 SHB RHOBTB1 CD14 CACNB4 PKIA MXRA5 CD302 KIFC3 ZNF768 SCAMP5 PRKCE ZNF704 CHST2 NHSL1 KLC2 CDC34 ARL4C SACK1G ATP1B1 A2M TBKBP1 TXNIP LARP6 BCL7B UPP1 ATF3 MSC MAP9 NR2F2 CD96 TMCO6 CYGB AFAP1 PGF GAB2 CNIH3 CALD1 SHARPIN MEOX2 DLGAP4 PREX2 FZR1 THBD DCLK2 SPSB3 NPAS2
Column: mmc1.xlsx-ChEA_IS_IGH_NGH-Unnamed_14
Caption: Multimedia component 1

Genes (84): FMO5 PHACTR2 PDK2 AFAP1 CHST2 MEOX2 SHARPIN PDE3A PTGFRN CNIH3 SPRY2 PDLIM4 RHOBTB1 GAB2 KCNMA1 PHKG1 NPAS2 NHSL1 GADD45A MAFF KIFC3 ALDH1A1 SPSB3 ZNF704 GPR153 PCDH1 ZNF768 ERN1 MMP17 UPP1 BCKDK IFT70A CYGB TRIB3 TRAF4 TMCO6 ASGR1 NCKIPSD STK24 CDC34 SHB TSC22D3 EGFLAM THBD BCLAF1 FRS2 PREX2 ATP1B1 EHHADH HLTF CERT1 ADD3 ARID5B SACK1G MSC BCL2L1 TXNIP KCNMB4 NR2F2 PGF RBMS3 KLC2 CD14 FEM1A STK40 DLGAP4 GUCY1A2 MAP9 A2M CALD1 SCAMP5 SLC25A19 PKN1 CACNB4 HSPA6 PRKCE FBXO42 ZMPSTE24 ARL4C PKIA FZR1 CD1D RFNG CD96
Column: mmc1.xlsx-ChEA_IS_IGH_NGH-Unnamed_15
Caption: Multimedia component 1

Genes (85): KCNMA1 SLC25A19 TRAF4 KCNMB4 MSC ASPA NHSL1 ATP1B1 GPR153 RAP1GAP2 CAMTA2 SHB PCDH1 GADD45A TMCO6 CDC34 PKIA STK40 ZNF704 PHACTR2 UTP20 NR2F2 TCF4 CNIH3 EEF1A2 BTBD6 CERT1 ZNF768 HSPA6 ERN1 ADD3 KCTD1 SACK1G ATF3 CD96 ALDH1A1 CD14 BCKDK BCL2L1 PTGFRN PHKG1 BCLAF1 UPP1 CHST2 TRIB3 RHOBTB1 EGFLAM ARL4C GUCY1A2 AFAP1 SCAMP5 FBXO42 OSBPL6 BCL7B CD1D KIFC3 NPAS2 GLCE THAP7 RC3H1 FMO5 KLC2 NCKIPSD RBMS3 CACNB4 ACOT4 PREX2 CYGB PRKCE STK24 PGF THBD PDLIM4 PKN1 MAFF TXNIP SPRY2 FZR1 SHARPIN PDK2 ASGR1 LARP6 ZNF205 CALD1 ZMPSTE24
Column: mmc1.xlsx-ChEA_IS_IGH_NGH-Unnamed_16
Caption: Multimedia component 1

Genes (79): PDLIM4 CD14 SPRY2 CD96 TRAF4 THAP7 CAMTA2 THBD CDC34 PRKCE MEOX2 GPR153 ARID5B PHKG1 ERN1 RHOBTB1 SHB CALD1 FBXO42 ATP1B1 TXNIP GAB2 UPP1 STK40 CNIH3 SIAH2 MMP17 SACK1G TCF4 TSC22D3 KCNMA1 A2M TRIB3 BCKDK DCLK2 DLGAP4 ZNF768 KCTD1 EHHADH PHACTR2 GLCE PCDH1 CACNB4 ZNF704 SLC25A19 GUCY1A2 RAP1GAP2 PREX2 NCKIPSD PKN1 CHST2 KCNMB4 AFAP1 NR2F2 PDK2 FZR1 NHSL1 APBA3 HLTF MSC EZR SHARPIN PDE3A ASGR1 ZMPSTE24 RC3H1 ALDH1A1 FEM1A KLC2 PTGFRN GTF2IRD1 ARL4C BCLAF1 EGFLAM TMCO6 BCL7B SCAMP5 MAFF PKIA
Column: mmc1.xlsx-ChEA_IS_IGH_NGH-Unnamed_17
Caption: Multimedia component 1

Genes (81): BCL2L1 CD302 NPAS2 SIAH2 SHARPIN CAMTA2 UPP1 TCF4 TXNIP BCLAF1 CNIH3 ARL4C TBKBP1 FRS2 RAP1GAP2 ALDH1A1 STK24 PDLIM4 PTGFRN PKN1 GADD45A MMP17 GPR153 PDK2 ZNF768 DLGAP4 TTC12 GAB2 CDC34 MGAT2 PKIA KCNMA1 GALM EEF1A2 ASPA KIFC3 GTF2IRD1 HLTF RHOBTB1 ACOT4 SLC25A19 OSBPL6 DCLK2 GLCE MAFF THBD TSC22D3 KCNMB4 NHSL1 NCKIPSD AFAP1 THAP7 CACNB4 ARID5B ATF3 EGFLAM TRAF4 BCL7B PGF UTP20 PCDH1 ERN1 KLC2 ELMOD2 STK40 SPRY2 FMO5 PRKCE IFT70A SHROOM1 ZNF704 MSC PHACTR2 PIK3C3 TRIB3 ZMPSTE24 FBXO42 HSPA6 FZR1 TMCO6 PREX2
Column: mmc1.xlsx-ChEA_IS_IGH_NGH-Unnamed_18
Caption: Multimedia component 1

Genes (75): RAP1GAP2 ZNF205 DLGAP4 BCL2L1 UPP1 CAMTA2 ARID5B EEF1A2 ATF3 NHSL1 GPR153 CD96 VPS37D CNIH3 FZR1 NR2F2 CACNB4 SLC25A19 ATP1B1 AFAP1 EZR CDC34 CD14 IFT70A ZNF768 TRAF4 GLCE KCNMA1 MSC STK40 PRKCE SHARPIN HLTF PTGFRN KLC2 TXNIP EHHADH PIK3C3 CALD1 GADD45A CHST2 ALDH1A1 RC3H1 PGF THAP7 MAFF KCNMB4 THBD PHKG1 GUCY1A2 GAB2 PDE3A DCLK2 MGAT2 A2M CD302 GALM GTF2IRD1 PDLIM4 PCDH1 TSC22D3 OSBPL6 SERPINB9 SPRY2 TBKBP1 KIFC3 PHACTR2 BCLAF1 TCF4 EGFLAM BCKDK ARL4C KCTD1 ZNF704 TRIB3
Column: mmc1.xlsx-ChEA_IS_IGH_NGH-Unnamed_19
Caption: Multimedia component 1

Genes (78): EZR HSPA6 RBMS3 PKIA GTF2IRD1 GUCY1A2 PGF RAB3IL1 SLC25A19 PHACTR2 MMP17 PRRT4 CACNB4 APBA3 BCL2L1 KIFC3 BCKDK ZNF205 KCTD1 DCLK2 TXNIP PDLIM4 LRRN4CL MXRA5 UTP20 TBKBP1 TSC22D3 THAP7 MSC CNIH3 ATF3 TRAF4 UPP1 CD96 CD14 EEF1A2 FRS2 PKN1 TCF4 CALD1 PDE3A GPR153 MAFF NHSL1 GAB2 SHROOM1 CHST2 CDC34 KCNMB4 TRIB3 PREX2 ARID5B HLTF CD302 ALDH1A1 ATP1B1 SPRY2 STK24 CERT1 MGAT2 PCDH1 TTC12 EGFLAM ARL4C PDK2 PRKCE KLC2 CAMTA2 SIAH2 VPS37D EHHADH A2M PTGFRN KCNMA1 PIK3C3 SACK1G GALM FZR1
Column: mmc1.xlsx-ChEA_IS_IGH_NGH-Unnamed_20
Caption: Multimedia component 1

Genes (72): TBKBP1 PHKG1 LARP6 PHACTR2 KLC2 SPRY2 FEM1A FZR1 DLGAP4 MMP17 KCTD1 SHROOM1 SERPINB9 UTP20 APBA3 SLC25A19 ARID5B ZNF205 TRIB3 TSC22D3 ZNF598 EZR ELMOD2 PDK2 SACK1G UPP1 CD302 ERN1 ASPA BCKDK PKN1 MGAT2 AFAP1 RAP1GAP2 THAP7 MSC PDE3A ARL4C CACNB4 PDLIM4 HSPA6 TRAF4 TXNIP STK40 CDC34 GADD45A KCNMB4 ATP1B1 ZNF704 EEF1A2 STK24 FRS2 PTGFRN NHSL1 GTF2IRD1 CNIH3 GALM MXRA5 NR2F2 PKIA KIFC3 RAB3IL1 A2M KCNMA1 PCDH1 CD14 TCF4 TTC12 CHST2 ATF3 BCL7B PRKCE
Column: mmc1.xlsx-ChEA_IS_IGH_NGH-Unnamed_21
Caption: Multimedia component 1

Genes (61): RBMS3 APBA3 CNIH3 ATF3 RAB3IL1 TXNIP FRS2 BCL2L1 SHROOM1 BTBD6 KCTD1 KCNMA1 SPSB3 PDLIM4 NR2F2 LARP6 PHACTR2 MSC DLGAP4 GADD45A OSBPL6 STK24 ZNF598 PCDH1 ASPA UPP1 EEF1A2 STK40 SLC25A19 TRAF4 PGF GAB2 RC3H1 KCNMB4 GPR153 USP9Y AFAP1 PRRT4 MAFF PDK2 CD96 CD14 TRIB3 GALM ATP1B1 TCF4 SIAH2 KIFC3 EHHADH PKIA TBKBP1 VPS37D PKN1 MAP9 CACNB4 ERN1 SPRY2 MMP17 PRKCE BCL7B PDE3A
Column: mmc1.xlsx-ChEA_IS_IGH_NGH-Unnamed_22
Caption: Multimedia component 1

Genes (63): BCL2L1 PDE3A KCNMB4 PRRT4 CNIH3 UPP1 ERN1 KIFC3 MMP17 PKN1 TXNIP AFAP1 NR2F2 MSC APBA3 KCTD1 TSC22D3 BTBD6 MAFF GTF2IRD1 SPRY2 STK40 GADD45A PCDH1 LRRN4CL GALM TMCO6 ARL4C CACNB4 PTGFRN ZNF768 RBMS3 UTP20 PIK3C3 ATP1B1 EZR SLC25A19 CD302 BCL7B DLGAP4 ATF3 GLCE EHHADH TCF4 ZFY GAB2 CHST2 LARP6 PRKCE CD14 SRSF6 ZNF704 RAB3IL1 OSBPL6 MGAT2 SIAH2 SHROOM1 TBKBP1 PDK2 ARID5B ALDH1A1 ACOT4 ASPA
Column: mmc1.xlsx-ChEA_IS_IGH_NGH-Unnamed_23
Caption: Multimedia component 1

Genes (52): EZR STK24 UTP20 UPP1 EHHADH KIFC3 LARP6 ACOT4 PDE3A SERPINB9 EEF1A2 PDK2 CNIH3 TRIB3 ERN1 CACNB4 CDC34 FRS2 VPS37D MMP17 A2M PDLIM4 GTF2IRD1 PRRT4 PCDH1 ATP1B1 TSC22D3 ARID5B SPRY2 ARL4C TCF4 TXNIP TRAF4 BCL2L1 PRKCE CD96 ATF3 PIK3C3 MSC CHST2 RBMS3 ZNF598 PTGFRN MXRA5 MGAT2 STK40 DLGAP4 GAB2 DCLK2 NR2F2 CD14 ELMOD2
Column: mmc1.xlsx-ChEA_IS_IGH_NGH-Unnamed_24
Caption: Multimedia component 1

Genes (49): SLC25A19 ATF3 KIFC3 BCL2L1 PDK2 EZR NR2F2 CD14 FMO5 GAB2 TRIB3 ASPA ATP1B1 KCTD1 CNIH3 MMP17 MSC FRS2 ZFY CAMTA2 DLGAP4 STK24 ALDH1A1 TRAF4 ELMOD2 ARL4C UTP20 PCDH1 GTF2IRD1 CD302 STK40 RC3H1 EHHADH TTC12 PTGFRN A2M MXRA5 USP9Y SPRY2 TXNIP SIAH2 CHST2 PIK3C3 ACOT4 TCF4 KCNMA1 EEF1A2 THAP7 CACNB4
Column: mmc1.xlsx-ChEA_IS_IGH_NGH-Unnamed_25
Caption: Multimedia component 1

Genes (46): GALM LARP6 PIK3C3 ACOT4 RAB3IL1 MSC PCDH1 TCF4 SPRY2 THAP7 MAFF OSBPL6 PKIA EZR RBMS3 PDK2 TRIB3 PGF SHROOM1 TBKBP1 DLGAP4 EEF1A2 LRRN4CL CD302 ZNF598 ATF3 APBA3 AFAP1 STK40 CNIH3 BCKDK CHST2 TSC22D3 GAB2 NR2F2 IFT70A FRS2 TRAF4 ARL4C EHHADH ARID5B MAP9 UPP1 BCL2L1 TXNIP ATP1B1
Column: mmc1.xlsx-ChEA_IS_IGH_NGH-Unnamed_26
Caption: Multimedia component 1

Genes (41): KCTD1 TBKBP1 ATF3 ARL4C PDK2 BCL2L1 TXNIP ATP1B1 SRSF3 SLC25A19 MMP17 SHROOM1 ZNF598 ERN1 NR2F2 PCDH1 CNIH3 GADD45A PRRT4 DCLK2 RBMS3 PKN1 ACOT4 CD302 SERPINB9 ALDH1A1 MXRA5 GAB2 MSC BTBD6 CACNB4 TRIB3 GTF2IRD1 KIFC3 STK40 EZR TRAF4 TCF4 DLGAP4 KCNMA1 CHST2
Column: mmc1.xlsx-ChEA_IS_IGH_NGH-Unnamed_27
Caption: Multimedia component 1

Genes (33): ZNF598 ATF3 BCL2L1 MMP17 ERN1 DLGAP4 LARP6 SPRY2 PDK2 RBMS3 FRS2 NR2F2 KCNMA1 KIFC3 ASPA CDC34 STK24 ATP1B1 CNIH3 CHST2 PIK3C3 STK40 TRIB3 GAB2 PRKCE MAFF TBKBP1 EEF1A2 PGF APBA3 RAB3IL1 PDE3A CD302
Column: mmc1.xlsx-ChEA_IS_IGH_NGH-Unnamed_28
Caption: Multimedia component 1

Genes (29): ARL4C PDE3A NR2F2 TBKBP1 THAP7 LARP6 ATP1B1 CACNB4 PKIA KCNMA1 CNIH3 STK40 BCL2L1 CHST2 GAB2 GLCE TRIB3 PIK3C3 ASPA ATF3 EEF1A2 STK24 ACOT4 KIFC3 PKN1 RBMS3 CD302 SHROOM1 TCF4
Column: mmc1.xlsx-ChEA_IS_IGH_NGH-Unnamed_29
Caption: Multimedia component 1

Genes (25): EHHADH MXRA5 SLC25A19 BCL2L1 CHST2 RBMS3 CD302 ERN1 THAP7 ALDH1A1 TXNIP SPRY2 PIK3C3 STK40 ARL4C TRAF4 AFAP1 ATF3 TBKBP1 CNIH3 ACOT4 PGF SHROOM1 PDE3A ZNF598
Column: mmc1.xlsx-ChEA_IS_IGH_NGH-Unnamed_30
Caption: Multimedia component 1

Genes (22): CDC34 BCKDK BCL2L1 SLC25A19 ACOT4 PDE3A MMP17 SPRY2 KIFC3 ERN1 IFT70A ATF3 PRRT4 KCTD1 PIK3C3 CNIH3 STK40 CD302 PKIA IGSF8 LARP6 CHST2
Column: mmc1.xlsx-ChEA_IS_IGH_NGH-Unnamed_31
Caption: Multimedia component 1

Genes (19): ATF3 CD302 NLGN1 EEF1A2 BCL2L1 SPRY2 CHST2 EHHADH STK40 CACNB4 EZR KCNMA1 STK24 PKIA ARL4C CNIH3 GAB2 ERN1 RBMS3
Column: mmc1.xlsx-ChEA_IS_IGH_NGH-Unnamed_32
Caption: Multimedia component 1

Genes (17): PDE3A MMP17 TRAF4 SLC26A2 KCNMA1 SPRY2 ATP1B1 CNIH3 STK24 ATF3 SLC25A19 TCF4 TMCO6 PKIA BCL2L1 EZR RBMS3
Column: mmc1.xlsx-ChEA_IS_IGH_NGH-Unnamed_33
Caption: Multimedia component 1

Genes (13): CHST2 PIK3C3 ZNF598 CUL7 ALDH1A1 CNIH3 TRIB3 CACNB4 STK40 THAP7 KCNMA1 PGF SPRY2
Column: mmc1.xlsx-ChEA_IS_IGH_NGH-Unnamed_34
Caption: Multimedia component 1

Genes (15): STK40 BCL2L1 KIFC3 PKN1 PPM1L EHHADH IFT70A MMP17 ARL4C GTF2IRD1 TBKBP1 KCNMA1 RBMS3 TRIB3 TXNIP
Column: mmc1.xlsx-ChEA_IS_IGH_NGH-Unnamed_35
Caption: Multimedia component 1

Genes (15): CD302 MAFF KCNMA1 TRIB3 KIFC3 CNIH3 CHST2 STK24 EZR PIK3C3 BCL2L1 RBMS3 EEF1A2 LYPD1 PKN1
Column: mmc1.xlsx-ChEA_IS_IGH_NGH-Unnamed_36
Caption: Multimedia component 1

Genes (10): APBA3 TCF4 SPRY2 STK40 TRAF4 KIFC3 GALM TWIST1 PDE3A CNIH3
Column: mmc1.xlsx-ChEA_IS_IGH_NGH-Unnamed_37
Caption: Multimedia component 1

Genes (10): PKN1 CHST2 RBMS3 BCL2L1 CD302 TBKBP1 PIK3C3 ATF3 ALDH1A1 ADD3
Column: mmc1.xlsx-ChEA_IS_IGH_NGH-Unnamed_38
Caption: Multimedia component 1

Genes (9): STK40 MXRA5 ACOT4 EZR NPAS2 BCL2L1 GTF2IRD1 KIFC3 CD302
Column: mmc1.xlsx-ChEA_IS_IGH_NGH-Unnamed_39
Caption: Multimedia component 1

Genes (8): BCL2L1 CYGB RBMS3 STK40 MXRA5 SLC26A2 APBA3 CNIH3
Column: mmc1.xlsx-ChEA_IS_IGH_NGH-Unnamed_40
Caption: Multimedia component 1

Genes (6): CNIH3 CUL7 RBMS3 ATF3 BCL2L1 RHOBTB1
Column: mmc1.xlsx-ChEA_IS_IGH_NGH-Unnamed_41
Caption: Multimedia component 1

Genes (5): ATF3 SACK1G TWIST1 SLC26A2 BCL2L1
Column: mmc1.xlsx-ChEA_IS_IGH_NGH-Unnamed_42
Caption: Multimedia component 1

Genes (5): CUL7 RBMS3 EGFLAM CHST2 RFNG
Column: mmc1.xlsx-ChEA_IS_IGH_NGH-Unnamed_43
Caption: Multimedia component 1

Genes (33): NLGN1 TTC12 DCLK2 PRKCE DDX3Y RBM25 ELMOD2 CD96 ARL4C PPM1L IGSF8 STON1 NXT1 GADD45A OGG1 SIAH2 GUCY1A2 TBCEL FEM1A SLC26A2 ZNF593 BTG2 NCKIPSD SRSF1 TSC22D3 CUL7 STK24 LYPD1 ST6GALNAC2 PPP1R15A SLC46A3 RAP1GAP2 KCNG1
Column: mmc1.xlsx-ENCODE_IS_IGH_NGH-Genes
Caption: Multimedia component 1

Genes (48): LYPD1 GLCE IGSF8 PPM1L LRRC3 BTG2 RBM25 RAB3IL1 NPAS2 NUP188 SHARPIN FEM1A NLGN1 SRSF2 NXT1 DCLK2 SERPINB9 SRSF1 SLC26A2 TBKBP1 STON1 KCNG1 MEOX2 AKR1B1 EGFLAM CUL7 ZFAND5 TWIST1 ARID5B ST6GALNAC2 GADD45A CD96 TSC22D3 SPSB3 OGG1 ELMOD2 GUCY1A2 SIAH2 ZNF593 PPP1R15A SLC46A3 HSPA6 CYGB OSBPL6 PRKCE TTC12 TBCEL DDX3Y
Column: mmc1.xlsx-ENCODE_IS_IGH_NGH-Unnamed_6
Caption: Multimedia component 1

Genes (57): NCKIPSD USP9Y TWIST1 SRSF2 TSC22D3 TRIB3 FMO5 CUL7 ZMPSTE24 GUCY1A2 CACNB4 BTG2 DCLK2 GLCE ADD3 LYPD1 NLGN1 TXNIP AFAP1 RBM25 FRS2 ZFY ZNF593 AKR1B1 VPS37D SHROOM1 CD96 ZFAND5 SLC26A2 FEM1A NXT1 NUP188 SRSF1 ST6GALNAC2 TTC12 TBCEL HSPA6 PRKCE GADD45A THBD NPAS2 NR2F2 OGG1 LRRC3 RHOBTB1 SCAMP5 SERPINB9 ELMOD2 PPM1L KCTD1 SIAH2 MEOX2 STON1 OSBPL6 RPS4Y1 RC3H1 SHARPIN
Column: mmc1.xlsx-ENCODE_IS_IGH_NGH-Unnamed_7
Caption: Multimedia component 1

Genes (59): GADD45A NPAS2 AKR1B1 ZNF593 GLCE CACNB4 BTBD6 RFNG PRKCE ATP1B1 DCLK2 TWIST1 FRS2 RAB3IL1 CD1D SHROOM1 ARID5B VPS37D OSBPL6 CD96 PREX2 NR2F2 OGG1 MEOX2 PPM1L ST6GALNAC2 ELMOD2 NXT1 HSPA6 USP9Y ZFAND5 SRSF1 TSC22D3 SLC26A2 BTG2 GAB2 TTC12 CYGB KCTD1 FEM1A CUL7 ZFY SIAH2 SRSF6 STON1 PHKG1 ZMPSTE24 LYPD1 GPR153 TBCEL LRRC3 ZNF768 NUP188 THBD CERT1 PDE3A AFAP1 FMO5 SERPINB9
Column: mmc1.xlsx-ENCODE_IS_IGH_NGH-Unnamed_8
Caption: Multimedia component 1

Genes (63): FMO5 RAB3IL1 FRS2 SLC26A2 BTG2 MEOX2 KLC2 LYPD1 PREX2 NCKIPSD TTC12 NR2F2 RFNG CYGB USP9Y FEM1A ARID5B SIAH2 CERT1 PPM1L AFAP1 OSBPL6 CD1D GAB2 GLCE TSC22D3 SERPINB9 ZFAND5 DCLK2 AKR1B1 HSPA6 SCAMP5 NHSL1 PGF THBD ELMOD2 SACK1G RPS4Y1 SHROOM1 PRKCE VPS37D OGG1 ADD3 KCTD1 TWIST1 SRSF2 BTBD6 NUP188 NPAS2 BCKDK RC3H1 SRSF1 RHOBTB1 ZNF593 ST6GALNAC2 CALD1 SPSB3 EGFLAM RBM25 GADD45A LARP6 LRRC3 STON1
Column: mmc1.xlsx-ENCODE_IS_IGH_NGH-Unnamed_9
Caption: Multimedia component 1

Genes (64): LRRC3 SACK1G NHSL1 RHOBTB1 CD1D ZNF704 GADD45A LYPD1 BCKDK SHARPIN CYGB PRKCE NR2F2 FZR1 RC3H1 KCTD1 ZFAND5 CACNB4 NPAS2 AKR1B1 ERN1 LARP6 GAB2 SRSF2 ASGR1 HSPA6 USP9Y EEF1A2 SHROOM1 ADD3 OSBPL6 SCAMP5 SERPINB9 TMCO6 THBD PPM1L ARID5B FRS2 BTBD6 GLCE TSC22D3 ATP1B1 PREX2 AFAP1 FBXO42 NCKIPSD ELMOD2 OGG1 KLC2 NUP188 VPS37D FMO5 SHB STON1 RPS4Y1 PGF RAB3IL1 PHACTR2 ZMPSTE24 DCLK2 RFNG TWIST1 MEOX2 FEM1A
Column: mmc1.xlsx-ENCODE_IS_IGH_NGH-Unnamed_10
Caption: Multimedia component 1

Paper: PMC6308911 (part 2 of 4)
